Paper: PMC11067781
Source: Rummagene, which extracts columns of genes from supplementary tables. Genes are given as human symbols even where the study used another organism, and not in the table's order.

Column: mmc1.xlsx-Table_S1-Unnamed_1
Genes (318): CCDC80 HSPG2 PRUNE2 DNAJB5 DPYSL3 PROS1 CLMP CCM2L ADCY6 SMTN LMNA SLC16A12 SYNM MALL LMOD1 P2RY14 CALD1 PARVA KLHDC8B SPARC DKK3 FERMT2 ACP5 MATN3 MSRB3 ANGPTL5 ZNRF3 TOX MYL4 APOLD1 IRAK1BP1 FN1 DOK4 S100A6 DDR2 HOXA5 FKBP10 LCAT RERG EDAR COL20A1 KREMEN1 LINGO1 RAB26 ABCC9 CACNA1D SMOC1 KCNH2 SOX10 NTRK2 MTHFD1L LIMS2 PDLIM7 NR4A3 EHD2 SPOCK1 ENTREP1 AKR1B10 TNFRSF6B PTPRZ1 GLT8D2 IFIT5 PDLIM3 FBN1 FHL2 ACTA1 IGSF3 DYSF CYFIP2 COL5A1 FLNA LOX LOXL3 COL12A1 FGF12 SYNC S100A4 HNMT IFI27L2 EXOC3L1 COL18A1 XDH GATA5 STC2 KCNK3 CRISPLD2 SKAP1 SMC1B CSRP1 GNAQ DPT LPP SLC46A2 SHISA4 LUM ACTA2 ZNF692 USP2 TAGLN2 LSAMP PLEKHA6 RGS4 GATA2 CAPG CHGB RSPH4A TNC MGLL HOXA4 TP53I3 AEBP1 ADIPOQ COL8A2 ANXA2 LZTS3 ALDH1L2 EPHB3 GAL JCAD TUFT1 ZCCHC24 ARHGEF28 HSPB7 ANK2 KRT18 THBS2 CBLN1 KDELR3 CDH19 CAMKK1 CISH FAM20A SULF1 NPTXR RGS7 IFITM5 TMTC4 ADAMTS2 C1QTNF5 VSTM2L VCAN FHL3 RCAN1 CPN1 COL5A2 TCFL5 CADM3 OLFML3 LOXL2 SGCE MYLK NCS1 CDO1 RASL11A COL3A1 ZP1 CORO1C TAGLN PI15 NCAM1 THRB CSRP2 RBP3 ACTG2 CNTN1 COL6A2 GDA PLXNA4 PODN CAP2 BMP5 CERCAM JMJD7 RASL10B RGS2 NPTX1 TMEM200B MUSTN1 BAG2 ARX PTCHD1 TRPC4 SSPN FHL1 CCN4 DCN CPZ FBXL22 SREBF1 RTKN SIX2 IGF1 PCOLCE ATP7B SFRP5 ENDOD1 GNAO1 RAB3C IRAG1 JPH3 IMPA2 STMN2 FAM180B CDH20 SEMA6B HSPB1 LTBP1 FRMD6 ZNF469 DRD4 ADAMTS1 SLIT1 LRRC15 TRIM9 COL1A2 PLTP MFAP5 MMP9 TXN ACTN1 STAC FNDC1 CTXN1 TNS1 VIT COL4A1 PTH2R SCUBE2 CMPK2 CDKN2C RASD1 RHOB GCH1 GFRA4 CNN1 IL33R ELN COL8A1 PRR5 FOXO6 TUBA1C EDA2R COL6A1 PRRX2 SEMA3D TPM1 DHFR SEZ6L COL4A2 PLOD2 ADCYAP1R1 ASPHD2 MYL9 CCN3 TF GPX7 COL6A3 PALM2AKAP2 ADAMTS15 GAS2L1 PTPRQ P2RX1 PCDH10 TGFB3 TINAGL1 TPM2 KCNJ8 KCNMB1 GALR1 RASGRF2 SELENOM HSD11B2 SLC6A2 MYH11 S100A10 SYT6 ANGPTL2 GPR139 LGI3 PAK5 PCP4 LOXL1 CAV1 WFDC1 CNKSR2 RET COL1A1 DES REN CALHM5 CPQ SEMA3C FBLN2 SGCG GRM4 GPR20 NLGN3 FXYD6 SYNPO2 CAMK1D IQSEC3 PTGER3 NTM TRHDE ACTN2 ASPN TMEM61 SST FOXG1 GPM6B KCNK1 TBX21 BGLAP SLC24A3 PID1 METRN RGS7BP KRT23
